Gene lists read by software from the paper's tables and supplementary files (Rummagene). Names were converted to human gene symbols, whatever the organism studied; row order is not kept.

Genes (25): CD2, CD53, CYBB, EVI2B, FYB1, GIMAP4, HCK, HCLS1, IKZF1, IL10RA, IL2RG, IL7R, ITGB2, LAIR1, LAPTM5, LCP2, LILRB1, LSP1, MNDA, MYO1F, NCF2, NCKAP1L, PLEK, PTPRC, SLA
Column: pnas.2413140122.sapp.pdf-7-immune_signature

Genes (25): AGFG1, ANP32E, ARL6IP1, BBS7, BIRC5, BUB1, CBX3, CCNB2, CDC27, CENPF, CKAP5, DHX16, DHX57, DLGAP5, DYNLL1, ECT2, FAM216A, HMGB3, HMMR, KIF14, MAPK13, NEK2, PIMREG, PLK1, PRR11
Column: pnas.2413140122.sapp.pdf-7-M

Genes (25): APEX2, CASP2, CCT4, CDC6, CDK2, CENPQ, CHAF1B, DONSON, DSCC1, FEN1, GMNN, MCM4, MIS12, MSH2, MYCBP, NUP43, ORC1, PCNA, PKMYT1, POLD3, POLE, RBBP8, RFC2, RFC4, UBR7
Column: pnas.2413140122.sapp.pdf-7-S

Genes (25): ARHGDIB, AURKB, BORA, CCNA2, CCNF, CDC25C, CDCA3, CDKN2C, CEP76, H2AX, HJURP, HMGB2, KIF11, KIF23, KIFC1, MAD2L1, MIS18BP1, MKI67, NCAPG2, NCAPH, NEIL3, OPCML, PPP1R2, PSMD11, TOP2A
Column: pnas.2413140122.sapp.pdf-7-G2

Genes (15): FABP7, GFAP, HES1, HES5, HES6, HOPX, NES, NFIA, PAX6, SLC1A3, SOX2, SOX9, SPARCL1, TNC, VIM
Column: pnas.2413140122.sapp.pdf-7-Neural_progenitor

Genes (23): ADGRD2, CCDC170, CFAP157, CFAP43, CFAP46, CFAP54, DNAAF1, DNAH11, DNAH12, DYNLT5, FHAD1, FRMPD2, LRRIQ1, NEK5, ODAD1, PRR29, PTRH1, SOX2, SPAG17, SPAG8, TOGARAM2, VWA3A, ZBBX
Column: pnas.2413140122.sapp.pdf-7-Ependymal

Genes (141): ACSL6, ADAM33, ADGRD2, ADGRV1, ANK3, ARHGEF4, ASPM, ATAD5, ATP1A2, ATP6V0A2, BCAS1, BRCA1, C21orf58, CARMIL1, CCDC136, CELF4, CENPE, CENPF, CEP126, CFAP157, CFAP46, CFAP70, CHD5, CLSPN, CNTNAP3B, COL20A1, COL9A1, CPAP, CRB1, CTNNA3, DAAM2, DLL1, DNAAF1, DOCK9, DPP10, DYNLT5, EDIL3, EFNB3, ENTREP1, EPB41L2, EPN2, ERBIN, ERRFI1, EZH2, FANCA, FERMT1, FGFR3, FRMD4A, FRMPD2, GALR1, GAN, GDF7, GFAP, GRIA2, GTSE1, HAPLN2, HELLS, HES4, HES5, HES6, HIF3A, HOPX, HSP90AA1, ID3, IGDCC3, IL1RAPL1, ITPR2, KANK2, KIF21A, LHX1, LRRIQ1, LRRK2, MAN2A1, MBP, MFGE8, MIS18BP1, MKI67, MOBP, MPZL1, MSX1, MYT1L, NCAM2, NEK5, NFASC, NKAIN2, NUSAP1, OLIG1, ORC6, PAX3, PCDH15, PDGFA, PDGFRA, PEX5L, PIF1, PIP4K2A, PLCL1, PLEKHA1, PLEKHG4B, PLEKHH1, PLEKHH2, PRUNE2, PTRH1, RBFOX1, RHPN1, ROBO3, RUNX1T1, SAMD11, SAT1, SCN1A, SEMA4D, SGK1, SGO2, SIRT2, SLC1A2, SLC24A2, SLC4A4, SLC6A11, SNTG1, SOX11, SOX4, SOX6, SPAG17, SPOCK3, SRRM3, SRRM4, ST18, SYNE2, TCF7L2, TFDP2, THSD4, TMEM144, TNK2, TNS2, TOP2A, TPBG, TRIO, TTC6, UGP2, VWA3A, ZFHX4, ZIC2
Column: pnas.2413140122.sd01.xlsx-Table_S2_Figure_1_top10_DEGs-gene

Genes (199): ABR, ADGRL4, ADGRV1, AHI1, ALDH1A1, ALDH1A3, ANLN, APBB1IP, ARHGAP15, ARPP21, ASPM, ASTN2, ATP10A, B2M, BCAS1, BCL11A, C10orf90, C21orf58, C3, CA10, CACNA2D1, CACNA2D3, CACNB2, CAMK4, CCND3, CDC25C, CELF4, CENPE, CENPF, CFAP299, CFAP43, CFAP44, CFAP54, CHD5, CHIT1, CLU, CNTNAP2, COL1A1, COL1A2, COL20A1, CSMD1, CST3, CTNNA3, CTSB, DIAPH3, DLC1, DNAAF1, DNAH7, DNAH9, DPP10, DPYSL5, DSCAM, EBF1, EBF3, EDIL3, EGFL7, ELAVL2, ELMO1, EMCN, EML6, ENC1, ENG, ENTPD1, ENTREP1, ETS1, FAM149A, FGFR2, FGFR3, FLT1, FN1, FOXP1, FTH1, FTL, GAD1, GALNTL6, GAP43, GLDC, GLIS3, GNG7, GPC5, GPC6, GPNMB, GRIA1, GRIA2, GRIA4, GRM3, GSN, HAPLN2, HELLS, HS3ST5, HYDIN, ID4, IKZF1, IL1RAPL1, INPP5D, IPCEF1, ITGA4, ITGAX, ITGB4, KCND2, KCNIP4, KCNQ3, KCNQ5, KNL1, LANCL1, LDB2, LHFPL3, LHX1, LRP1B, LRRIQ1, MAN2A1, MAOB, MBP, MECOM, MEF2C, MEGF11, MKI67, MMP16, MSR1, MT-CO3, MT-ND2, MYT1L, NCOR2, NEBL, NFASC, NKAIN2, NLGN1, NR2F1, NRCAM, NRXN3, OLIG1, PAX2, PCDH15, PDZRN4, PEX5L, PICK1, PKP4, PLCL1, PLXDC2, PNCK, PPARG, PRUNE2, PTPRB, PTPRC, PTPRM, QDPR, RAD51B, RALYL, RBFOX1, RBM47, RGS6, RHBDL3, RIPOR2, RNF19A, RNF220, ROBO2, RORA, RUNX1T1, SEMA3A, SEPTIN7, SERPINA3, SGK1, SH3RF1, SIRT2, SKAP1, SLC14A1, SLC1A2, SLC24A2, SLC25A18, SLC35F1, SLC4A4, SLC6A11, SLCO2B1, SLIT2, SMC4, SNTG1, SORBS1, SORL1, SPAG17, SPOCK3, SRGAP2, SRGAP2C, SSTR2, ST18, ST6GALNAC3, SYNDIG1, SYT1, TCF7L2, THEMIS, THSD7A, THSD7B, TMEM108, TNR, TNS2, TOP2A, TRPM3, TTYH1, VAV3, VIM
Column: pnas.2413140122.sd02.xlsx-Table_S5_Figure_3_top10_DEGs-gene

Paper: PMC11745359
